Paper: PMC5586934
Gene lists read by software from the paper's tables and supplementary files (Rummagene). Names were converted to human gene symbols, whatever the organism studied; row order is not kept.

Column: mpp-0023-0487.nxml--Gene_s_involved
Caption: a set of transcripts which might play a pivotal role in T-ALL leukemogenesis (table **3**)  Gene mutations in T-ALLNOTCH1FBW7BCL11BJAK1PTPN2IL7RPHF6ETV6 IDH1 IDH2 DNMT3A FLT3 NRAS JAK3 IKZF1CNOT3RPL5 and RPL10NT5C2
Genes (9): JAK1, PHF6, IL7R, PTPN2, NT5C2, FBXW7, BCL11B, NOTCH1, CNOT3
